Paper: PMC11870332
Gene lists read by software from the paper's tables and supplementary files (Rummagene). Names were converted to human gene symbols, whatever the organism studied; row order is not kept.

Column: DRJ-22-3.nxml-Table_1-Gene
Genes (7): AQP9, CSF3R, CXCL10, FCGR3B, IFIT1, ISG15, OASL
